Paper: PMC13303355
Source: Rummagene, which extracts columns of genes from supplementary tables. Genes are given as human symbols even where the study used another organism, and not in the table's order.

Column: Table1.xlsx-TABLE_S1_111-Unnamed_1; Table1.xlsx-TABLE_S1_111-Unnamed_1
Genes (99): ACTBL2, AFM, AGT, ALB, AMBP, APCS, APOA1, APOA2, APOC1, APOC2, APOC3, APOD, APOE, APOF, APOH, APOL1, APOM, ARHGDIA, ARL1, ARR3, ASB3, ATAD3A, B2M, BCL9L, C1QA, C1QB, C3, C4BPA, C5, C7, C8A, CA1, CD14, CFB, CFHR1, CFI, CLEC3B, CPB2, CPN1, CPN2, CRABP1, CRP, DUOX1, ECM1, F12, F2, FAM9C, FCN3, FGA, FGG, GC, GCC2, GSN, HBB, HBD, HBZ, HIGD2B, HLA-DPA1, HMX3, HP, HPR, HRG, IGFALS, ITIH3, KCTD4, LBX1, LCP1, LRG1, LUM, MXD1, NAGLU, NUDCD2, ORM1, ORM2, PLG, PLXNA1, PPBP, PZP, RAB32, S100A8, S100A9, SAA1, SAA2, SAA4, SERPINA1, SERPINA3, SERPINA7, SERPINC1, SERPIND1, SERPINF2, SERPING1, STK3, TRMT2B, TTBK1, TTR, TUBA1B, UBL4B, ULK4, VWA8

Column: Table1.xlsx-TABLE_S2_114-Unnamed_1; Table1.xlsx-TABLE_S2_114-Unnamed_1
Genes (106): A2M, AFM, AGT, AHSG, ALB, AMBP, APCS, APOA1, APOA2, APOA4, APOC1, APOC2, APOC3, APOD, APOE, APOF, APOH, APOL1, APOM, ARHGDIA, ARL1, ASB3, B2M, BCL9L, C1QA, C1QB, C1S, C3, C4BPA, C5, C6, C7, C8B, C8G, CA1, CD14, CFB, CFH, CFI, CLEC3B, CLU, CP, CPB2, CPN2, CRABP1, CRP, DUOX1, ECM1, F12, F2, FCN3, FGA, FGG, GC, GCC2, GID8, HBB, HBD, HBG1, HBZ, HIGD2B, HLA-DPA1, HMX3, HPR, IGFALS, ITIH1, ITIH2, ITIH3, ITIH4, KCTD4, KNG1, LBP, LBX1, LCP1, LUM, MXD1, NUDCD2, ORM1, ORM2, PF4, PGLYRP2, PLXNA1, PLXNA2, PRDX2, RAB32, RBP4, S100A8, S100A9, SAA2, SAA4, SERPINA1, SERPINA5, SERPINA6, SERPINC1, SERPIND1, SERPING1, SHBG, STK3, TANC2, TF, TTBK1, TTR, UBL4B, ULK4, VTN, VWA8
